Gene lists read by software from the paper's tables and supplementary files (Rummagene). Names were converted to human gene symbols, whatever the organism studied; row order is not kept.

Genes (31): ABCB6, ABCC3, AKR1C3, ANXA10, ASF1A, DNAJB4, EPHX1, FECH, FTH1, GCLC, GCLM, GSR, GSTM3, KEAP1, MAFG, ME1, NAMPT, NECAB2, NQO1, PANX2, PIR, PRDX1, SLC3A2, SLC7A11, SRXN1, TKT, TLK1, TMTC3, TXN, TXNRD1, ZNF746
Column: main.nxml--Gene
Caption: cancer types; we will subsequently refer to these as the NRF2 “cancer target genes” (**Table 1**)  NRF2 Cancer Target Genes. Gene Ontology analysis of the 32 direct NRF2 target genes, as called by ChIP-seq, that are consistently upregulated in at least two of the four cancer types, as indicated. Differential expression calls are based on data from Araya et al. [62]ABCB6ABCC3AKR1C3ANXA10ASF1ADNAJB4EPHX1FECHFTH1GCLCGCLMGSRGSTM3KEAP1MAFGME1NAMPTNECAB2NQO1PANX2PIRPRDX1SLC3A2SLC7A11SRXN1TKTTLK1TMTC3TRIM16LTXNTXNRD1ZNF746

Genes (1386): AAMDC, ABCB6, ABCB9, ABCC3, ABCC4, ABLIM1, ABR, ACBD3, ACO1, ACOX2, ACSBG2, ACSL3, ACTL6A, ACTR2, ACTR3B, ACVR1, ADAM29, ADAMTS12, ADAMTS17, ADAMTSL1, ADCY10, ADCY2, ADCY7, ADCY9, ADCYAP1, ADGRB3, ADGRE1, ADO, ADRA2C, ADRB2, AGAP6, AGO1, AGTR1, AHRR, AIFM2, AK4, AKAIN1, AKIRIN2, AKR1C3, AKR1C4, ALDH6A1, ALDH8A1, ALG10, ALG10B, ALPI, ALPL, AMBP, AMN, ANHX, ANKIB1, ANKRD30BL, ANKRD50, ANKRD7, ANO4, ANXA1, ANXA10, AP3B1, AP5S1, APBB1, APP, AQP8, ARHGAP12, ARHGAP25, ARID3A, ARL9, ARMH4, ARPC5L, ARPP19, ARRDC3, ARSB, ART3, ASAP1, ASB1, ASB12, ASB8, ASF1A, ASGR2, ASH1L, ASIC2, ASMT, ASMTL, ASNS, ASPNAT, ASS1, ATAD5, ATCAY, ATF7, ATL3, ATP10B, ATP4A, ATP5MC3, ATP6V1C2, ATP6V1G1, ATP6V1H, ATP9B, ATXN2, AVPR1A, AZIN1, BAGE, BAIAP2, BAIAP2L1, BAIAP2L2, BATF, BBS1, BBS9, BCAR1, BCAS3, BCHE, BCL2L11, BCL2L14, BCL7A, BDH1, BEND3, BEND6, BHLHE41, BICRA, BIN2, BLMH, BLOC1S3, BLOC1S4, BMAL1, BMP10, BMP5, BMPR2, BORCS5, BPHL, BRD2, BRD3OS, BRINP1, BRSK2, BTBD2, BTD, BTF3L4, BTG3, BTRC, BUB3, C11orf58, C12orf56, C1QTNF7, C1orf87, C6, C9orf40, C9orf72, CA10, CABLES1, CACNG1, CACUL1, CADM1, CALN1, CALY, CAMK2D, CAMK4, CAMTA1, CAPN11, CARD19, CASTOR2, CASZ1, CATSPERT, CBLB, CBLL2, CBLN4, CCDC112, CCDC188, CCDC192, CCDC54, CCDC7, CCL25, CCL3L3, CCN1, CCND2, CCND3, CCNG1, CCNH, CCNJL, CCNY, CCT8L2, CD1B, CD1E, CD226, CD27, CD70, CD74, CD99, CD99L2, CDC7, CDH10, CDH11, CDH18, CDH2, CDH5, CDH6, CDH8, CDH9, CDK13, CDK6, CDKAL1, CDKL5, CDKN2B, CEBPD, CEP126, CEP131, CEP63, CERS2, CERS6, CFAP52, CFAP54, CFAP74, CFAP92, CFL2, CHD6, CHEK2, CHN2, CHODL, CHRNB4, CHST11, CHST15, CHST2, CKB, CKMT2, CLDN10, CLDN23, CLDN3, CLEC3A, CLINT1, CLIP4, CLSTN1, CMA1, CMPK1, CMSS1, CNBD1, CNDP2, CNTN4, CNTN5, CNTNAP2, COG7, COL11A1, COL19A1, COL22A1, COL23A1, COL24A1, COL6A2, COLGALT1, COPE, COPS8, COX11, COX8C, CPAP, CPB2, CPEB2, CPEB3, CPNE7, CPO, CPPED1, CR1, CRB1, CREBZF, CRISPLD1, CRTAP, CRYBA1, CSMD1, CSPG5, CST7, CTDSPL2, CTH, CTNNB1, CTNND2, CTSS, CUEDC1, CWC27, CWF19L2, CWH43, CXorf51A, CYB561, CYLC1, CYP24A1, CYP2F1, CYP3A43, CYP4Z1, CYREN, CYTIP, DAB1, DAZ2, DBNDD1, DCDC1, DCLK2, DCTN6, DCUN1D4, DDX18, DDX53, DEFB115, DEK, DENND1A, DENND4C, DESI2, DGCR6L, DHCR24, DICER1, DIP2C, DIPK2A, DISP1, DLG2, DLG5, DMAC1, DMD, DMRTA2, DNAH14, DNAI2, DNAJA2, DNAJB4, DNAJC17, DOK5, DORIP1, DPF1, DPP10, DPP4, DPP6, DPY30, DRC1, DRG2, DSC1, DSEL, DST, DTD1, DTNA, DTNB, DTNBP1, DTX2, DUSP2, DUSP5, DYNC1I1, DYNC1LI2, DYTN, E2F2, EAPP, EEF1E1, EEF2KMT, EFEMP1, EFHB, EFHC2, EFNB2, EGFL6, EHMT1, EIF3C, ELN, EMB, ENKUR, ENOSF1, ENPP2, ENPP6, ENTPD8, EPB41, EPB41L3, EPG5, EPHA3, EPHA6, EPHX1, EPHX2, EPM2A, ERBB3, ERC1, ESCO1, ESD, ETV3L, ETV4, ETV6, EXOC7, EYA4, FAF2, FAH, FAM120AOS, FAM135B, FAM149B1, FAM163A, FAM167A, FAM169A, FAM178B, FAM181A, FAM181B, FAM209B, FAM219A, FAM241A, FAM25A, FAM76B, FANCG, FANCL, FARP2, FBF1, FBLN5, FBXO17, FBXO27, FBXO42, FBXW10B, FECH, FGF12, FGF13, FGF16, FGF18, FGF21, FGFR2, FGGY, FGL1, FKBP15, FKTN, FLNB, FLT3, FMN1, FNBP1L, FNTA, FOXC1, FOXD4L5, FOXN3, FOXO3B, FOXP1, FOXRED2, FRAS1, FRG2B, FRMD7, FST, FSTL1, FSTL4, FSTL5, FTH1, FTL, FUNDC1, GAA, GABARAPL1, GABBR2, GABPB2, GABRG2, GADD45B, GALNT13, GALNT7, GALR1, GAPDH, GARRE1, GASK1B, GATAD2A, GBX2, GCLC, GCLM, GCNT1, GCNT2, GCNT3, GDF15, GDPD3, GFRA3, GHITM, GHSR, GIMD1, GJA1, GJA3, GJA4, GJC1, GJD4, GLB1L, GLCCI1, GLRX3, GLRX5, GMEB2, GMPS, GNA14, GOLGA6L9, GOT2, GPAM, GPAT3, GPATCH2, GPC3, GPD2, GPI, GPR12, GPR139, GPR150, GPR32, GPR34, GPRASP3, GRIA1, GRIK2, GRIN3A, GRIPAP1, GRK5, GRPR, GSDMD, GSDME, GSR, GSS, GSTM3, GSTM5, GSTP1, GUSB, GZMB, H1-10, H1-2, H3C1, H4C8, HAS3, HBA1, HBA2, HBB, HBE1, HBQ1, HCK, HCN4, HDAC8, HES6, HFM1, HGD, HIF1A, HIGD1C, HINT1, HIP1R, HIPK4, HLA-DRB5, HMCN1, HMOX1, HNRNPL, HOOK2, HPDL, HPSE2, HROB, HS3ST5, HSBP1L1, HSFY2, HSPA1B, HTATIP2, HTRA3, HUNK, HUWE1, IDS, IFNGR2, IFRD1, IFT172, IFT52, IFT74, IFT88, IGFBP3, IGHMBP2, IHO1, IKBKG, IL15, IL15RA, IL1RAPL1, IL1RAPL2, IL22RA2, IL6R, IL7, IMPA2, INO80, INPP4B, INSM1, INSR, INTS10, IPO7, IQGAP2, ISL1, ISM2, ITPRID1, IWS1, IZUMO2, JARID2, JPH3, JUN, KANK3, KAZN, KCMF1, KCNC3, KCNH5, KCNH8, KCNIP1, KCNJ8, KCNN1, KCNN2, KCNN3, KCTD16, KCTD2, KDM2B, KDM4C, KDM8, KDR, KEAP1, KIAA0825, KIAA1217, KIAA1671, KIF26B, KIF27, KIF5A, KIF7, KITLG, KLF15, KLHL1, KLHL29, KLHL4, KLHL41, KNL1, KPNA2, KYNU, LAMA3, LARGE1, LAT, LBR, LCE5A, LDB1, LDB2, LDLR, LDLRAD4, LHFPL2, LHFPL6, LHX8, LIMCH1, LIMS3, LINGO2, LLGL2, LOXL4, LPAR4, LRFN5, LRIT3, LRP1B, LRP4, LRP5, LRP8, LRRC1, LRRC37A2, LRRC3B, LRRC8D, LSM14A, LTO1, LY9, LYPD8, LYRM2, MAB21L2, MAD2L1, MAD2L2, MAFB, MAFF, MAFG, MAGEA9, MAGEC2, MAGED1, MAK, MALSU1, MAMDC2, MAMLD1, MANBAL, MANEA, MAP1LC3B2, MAP1LC3C, MAP2K6, MAP3K15, MAP3K7CL, MAP4K3, MAPRE3, MAT1A, MB21D2, MBD2, MBP, MCCC1, MCHR2, MDGA2, ME1, MELK, MEMO1, METAP1, METTL16, METTL21A, METTL4, MFHAS1, MFSD1, MFSD11, MGAT4A, MGAT5B, MGST1, MIMS2, MINAR1, MINDY2, MIS18BP1, MKKS, MKLN1, MKRN1, MLC1, MLN, MMEL1, MMP17, MMP9, MN1, MOB1A, MOB1B, MOBP, MPHOSPH6, MPPED2, MRPL46, MRPS27, MSANTD1, MSL3, MTA3, MTERF1, MTF2, MTFR1, MTMR2, MTRR, MUL1, MVK, MYH9, MYL12B, MYO18B, MYO1D, MYO1G, MYOM2, MYORG, N4BP2, NAA11, NACA, NACA2, NAGK, NAMPT, NAP1L2, NAPEPLD, NAV3, NBDY, NBPF10, NBPF15, NBPF20, NCKAP5, NDC1, NDN, NDST3, NDUFS4, NECAB2, NEDD4L, NES, NEUROD4, NF1, NFAM1, NFIC, NFKBID, NFKBIL1, NHSL3, NID2, NINJ1, NKAIN1, NKAIN2, NKAP, NKX2-1, NLGN1, NLGN4Y, NLK, NLRP1, NLRP12, NLRP8, NMD3, NME5, NMU, NOBOX, NOL3, NOVA1, NPAS3, NPIPA7, NPIPB11, NPIPB3, NPIPB9, NPLOC4, NQO1, NRARP, NRCAM, NREP, NRG1, NRG3, NRP1, NRP2, NRXN3, NSD3, NTMT1, NTN5, NTNG2, NUDT10, NUDT19, NUMBL, NUP210L, NUTM2G, NXNL2, NXT1, NYX, ODF4, OGFOD2, OLA1, OLAH, OLFM2, OLFM3, OR10G3, OR10W1, OR11H1, OR11H12, OR13A1, OR1I1, OR2AT4, OR2B6, OR4C13, OR4C46, OR4F21, OR4F29, OR4K2, OR52B4, OR8D2, OR9G1, ORAI1, OSBPL3, OSBPL6, OSBPL9, OSTM1, OTC, OTOGL, OTOL1, OTUD7A, OTULINL, P2RY10, PABPC4L, PAK2, PALLD, PANX2, PARN, PARP16, PARVB, PATJ, PATL2, PAX6, PBX1, PC, PCDH11Y, PCDH17, PCDH9, PDCD2, PDCD6IP, PDCL3, PDE11A, PDE1C, PDE4D, PDHA2, PDIA2, PDZD2, PDZRN3, PDZRN4, PELO, PEX5L, PGAM4, PGBD2, PGK2, PHACTR3, PHACTR4, PHF20, PHF8, PHLPP1, PHYHD1, PIGU, PIK3C2B, PIK3R1, PIP5K1C, PIR, PITPNA, PITX2, PIWIL3, PJA1, PKN2, PKP2, PLA2G5, PLA2G6, PLAAT2, PLCB1, PLCXD1, PLEKHG4B, PLEKHM3, PLPPR4, PMAIP1, PMCH, PMF1, PMM1, POFUT3, POLD3, POMC, POMK, POPDC3, POTEA, POU3F2, POU6F1, PPA2, PPARGC1B, PPFIA2, PPIAL4C, PPIF, PPP1R12A, PPP1R36, PPP2R2C, PPP2R5E, PPP4R3A, PRAMEF20, PRAMEF8, PRB4, PRDM1, PRDX1, PRKACB, PRKAR2A, PRKCB, PRKCE, PRKCQ, PRKCZ, PRKRIP1, PRMT2, PRNP, PRPF4, PRPH2, PRPS2, PRPSAP2, PRSS16, PRSS56, PRUNE2, PSAP, PSG3, PSMA3, PSMB1, PSMD1, PTDSS1, PTGES3, PTGES3L-AARSD1, PTGIS, PTGR3, PTPDC1, PTPRG, PUM1, PUM3, PVRIG, PWP1, PWP2, PXDNL, PYROXD1, QSER1, RAB10, RAB31, RAB35, RAB3GAP1, RAB40B, RAB43, RAB5IF, RAD1, RALYL, RAMAC, RAPGEF2, RAPGEFL1, RASA2, RASA4B, RASAL2, RASGRP3, RASSF6, RBBP6, RBFOX1, RBFOX2, RBL1, RBX1, RCAN3, RCC1L, RCC2, RDH8, REST, RETNLB, RFFL, RFX4, RFX8, RGPD5, RGS17, RGS18, RGSL1, RHOU, RIMBP2, RIMS2, RIPK4, RLIM, RNF157, RNF213, RNF24, RNF4, ROCK1, ROR2, ROS1, RPF2, RPL6, RPP25, RPRM, RPS15A, RPS6KA6, RSPH6A, RSPO2, RTF2, RTN1, RTTN, RUNX1T1, RWDD2B, RXRA, SAAL1, SAP18, SAR1B, SARDH, SAT1, SAXO4, SBDS, SBK2, SCAF4, SCAMP1, SCAMP2, SCAMP4, SCGB2B2, SCIMP, SCML4, SCNN1B, SDE2, SDHAF3, SDK1, SDSL, SEC61B, SELENOP, SEMA3E, SEMA6D, SENP5, SERBP1, SERINC2, SERINC5, SERTM2, SETD3, SETX, SFRP5, SFSWAP, SFT2D2, SGK1, SH2B2, SH2D6, SH3BP5, SH3TC1, SHANK2, SHB, SHF, SHISA6, SHOX, SIGLEC5, SIL1, SIPA1L1, SKAP2, SLAMF6, SLAMF7, SLC14A1, SLC14A2, SLC16A12, SLC16A7, SLC17A8, SLC20A1, SLC22A8, SLC23A2, SLC24A5, SLC25A23, SLC25A24, SLC25A25, SLC25A35, SLC26A7, SLC2A3, SLC2A8, SLC35D4, SLC35F5, SLC35G2, SLC37A1, SLC38A6, SLC39A8, SLC3A2, SLC41A2, SLC44A5, SLC45A1, SLC48A1, SLC4A7, SLC6A6, SLC71A1, SLC7A11, SLC7A5, SLCO1B1, SLCO1B3, SLCO4C1, SLITRK6, SLMAP, SLX4IP, SMAD7, SMARCA5, SMG1, SMIM14, SMIM18, SMURF2, SMYD3, SNAPC3, SNIP1, SNRPN, SNUPN, SNX19, SNX3, SOCS7, SOD1, SOD2, SORBS1, SORBS2, SORCS1, SOWAHB, SOX6, SP8, SPACA4, SPACA5B, SPAG17, SPAG5, SPANXN4, SPATA12, SPATA18, SPATA31H1, SPC24, SPDYE1, SPEG, SPIC, SPIN4, SPINK2, SPMAP1, SPMAP2, SPMIP3, SPNS3, SPP2, SPPL2C, SPRED2, SPRY1, SPRY3, SPTBN4, SQSTM1, SRGAP1, SRPK2, SRXN1, SSPN, ST6GAL1, ST6GALNAC5, ST8SIA4, STARD13, STC1, STH, STK32C, STMN2, STMN4, STON1, STX10, STX8, STXBP6, SUFU, SULF1, SULT1A2, SUMO3, SUSD1, SUZ12, SYN2, SYPL1, SYT1, SYT4, TAC4, TAF1L, TANC2, TANGO6, TANK, TASP1, TAX1BP1, TBC1D14, TBC1D2, TBC1D3G, TBK1, TBL1X, TBL1XR1, TBX15, TBX18, TBX21, TBXAS1, TCERG1L, TCF7L1, TCF7L2, TCFL5, TCIM, TDRD15, TDRD5, TEC, TECRL, TECTB, TEDC1, TEF, TERB1, TEX13A, TF, TFDP2, TFE3, TGFB1, TGFBR3, TGOLN2, THBS1, THOC2, THOC3, THSD7B, THY1, TIMP3, TIMP4, TJAP1, TKT, TLCD5, TLK1, TLL1, TLNRD1, TLX3, TMCC1, TMCC2, TMCO1, TMED6, TMEM114, TMEM117, TMEM120A, TMEM120B, TMEM132B, TMEM135, TMEM14B, TMEM150B, TMEM170B, TMEM201, TMEM216, TMEM236, TMEM245, TMEM37, TMEM45B, TMEM53, TMEM80, TMOD1, TMTC2, TMTC3, TNFRSF11B, TNFRSF1A, TNFRSF8, TNFSF14, TNRC6B, TOP1MT, TOX, TP53, TP53INP1, TP53TG3B, TPK1, TPM1, TPO, TPTE, TRAIP, TRAPPC8, TRARG1, TRIB2, TRIB3, TRIM2, TRIM34, TRIM47, TRIM49B, TRIM56, TROAP, TRPS1, TRPV4, TSC22D1, TSLIG3B, TSN, TSPYL5, TTC29, TTC34, TTC8, TTLL11, TUT7, TXK, TXLNA, TXN, TXNRD1, TYRP1, UACA, UBAP1, UBAP2, UBC, UBE2D4, UBE2J2, UBE2K, UCHL1, UCN3, UGT2B4, UIMC1, ULBP3, ULK4, UNC5A, UNC5D, UNKL, UPRT, UQCRFS1, URI1, USP49, USP8, UXT, VANGL1, VCP, VCX, VCX3A, VIPR2, VOPP1, VRK2, VSTM2L, VSTM5, VWC2, WDFY1, WDR1, WDR3, WDR41, WDR5, WDR81, WDR88, WDTC1, WEE1, WFDC1, WFDC8, WIPF2, WIPI2, WNT9B, XIRP2, XPNPEP1, XPO7, XYLT1, YIPF6, YPEL5, YTHDF2, YWHAQ, YWHAZ, ZAN, ZBTB10, ZBTB34, ZBTB44, ZC3H6, ZC4H2, ZCCHC4, ZDHHC20, ZDHHC4, ZFP14, ZFYVE9, ZHX2, ZIC3, ZKSCAN2, ZMYM4, ZMYND12, ZNF106, ZNF121, ZNF138, ZNF148, ZNF16, ZNF211, ZNF254, ZNF267, ZNF280D, ZNF3, ZNF326, ZNF331, ZNF341, ZNF385B, ZNF41, ZNF43, ZNF469, ZNF486, ZNF487, ZNF490, ZNF496, ZNF586, ZNF587B, ZNF595, ZNF649, ZNF675, ZNF678, ZNF708, ZNF713, ZNF716, ZNF735, ZNF746, ZNF780B, ZNF835, ZNF850, ZNF875, ZNF92, ZNF99, ZNHIT6, ZP3, ZSCAN20, ZSWIM2, ZXDA, ZZZ3
Column: mmc3.xlsx-hg19_NRF2_SFN_LCL_macs2_qover5-symbol
Caption: Table S3Supplementary material

Paper: PMC6128101
